Paper: PMC6937734
Gene lists read by software from the paper's tables and supplementary files (Rummagene). Names were converted to human gene symbols, whatever the organism studied; row order is not kept.

Column: 13100_2019_191_MOESM6_ESM.xlsx-significant_proteins-GeneName
Caption: proteins that we have previously characterized as putative physiological L1 interactors (PABPC1, PABPC4, TUBB, RO**6**)  Additional file 6: Table S2. Summary of the MS-based proteomic results, including identified and statistically significant proteins, proteins observed in other studies, ORF1 loci detected, and phospho-S18/S27 PSMs
Genes (1892): USP54, ERP44, ST3GAL4, COPE, HSPA12A, SOCS4, SRSF6, SIGLEC16, CTNNA2, DHX15, CDSN, AZGP1, EPX, UGDH, RPS6KA1, LAMB2, LGALS1, PRPF38B, SNTB2, PHKB, MRPL15, LAMC1, PEPD, MAGOH, MYL12A, EMILIN2, FTSJ3, MACROH2A2, UBR4, COL6A1, MYO1C, MSN, MCCC1, EPCAM, FGFR2, PELP1, RACK1, AKAP9, EDC4, DDX1, C1R, TXN, SNRNP70, PDIA3, MAST4, PEBP1, C2, MAMDC2, AP3M1, HNRNPR, LAMA5, ATP5PB, LCE2C, SAP18, CGNL1, AGL, RPS3A, MCM4, FAIM, NIBAN2, TBL1XR1, CFH, C1QB, EPB41L5, CSTA, GMPS, PSMB3, NCKAP1, MRPS9, CORO1C, TF, FMO3, SYNCRIP, HIP1R, PCCA, FGL1, WDR1, MFAP2, SARNP, ZC3H11A, PSMD14, NRM, ATIC, MIB1, ENY2, LMNB2, PC, GART, ZNF665, ALDH6A1, CLIC1, NONO, DCTN1, ITGB1, C6, NSA2, AHCY, HK1, SRSF7, FBLN5, CORO7, ASCC3, GAL3ST2, FARSB, SNRPB, DIAPH1, H2AC14, MAGOHB, WDR18, NT5C3A, DBT, AKR1C1, EIF3L, TAF7, CAV1, LGALS4, SLC25A24, MYO6, TTLL12, MRPS18B, TPM3, HMGB1, EXPH5, ABAT, LARS1, ALDH3A1, HACL2, GRID2, RETN, ARHGEF11, EMILIN1, DDR1, ZNF850, SPTLC2, FYB1, CCT7, CDH2, TBC1D2B, IARS2, EPB41L4B, RPS19, ZC3H18, NAMPT, HSD17B12, WDR43, PFKL, PTBP1, MACF1, OTC, RNPS1, CAMK2D, USP34, FUS, AFDN, HSPA5, TKT, ALOX12B, PDHA2, ALDOA, RPS27A, PHB2, H1-2, LUM, FBN2, HSPB6, TPM1, PKP1, ZNF160, COL1A2, AOX1, NUMA1, HLA-C, PRPF40A, CD81, AARS1, CORO1B, OGDH, TFIP11, PPFIBP1, ECM1, FLOT2, POLR2E, YARS1, CCDC150, ZC3HAV1, RUVBL1, ATP2A2, CCDC91, ALDOB, NAB1, GOT1, ZFP30, WDR83, LGALS7, RPL10, PARP9, GC, FAH, TM7SF2, AP3D1, TUBAL3, COL7A1, OIT3, C9, SEPTIN7, PUM3, RPS14, ACTG1, SRSF11, IPO4, PKP3, MPHOSPH10, HYOU1, TNS1, LRP1, UGT2B7, CYP2C19, VTN, GPD2, KANK2, MCM7, TMF1, SSB, DARS1, HNRNPDL, HNRNPUL1, DPT, CPNE1, RPL38, CYP2E1, MCCC2, HDLBP, NSF, MLXIPL, DST, CNNM3, KIF5B, LGALS9, JUP, RPL7A, AKAP8, PLA2G4B, YBX3, ARFGEF2, ZNF600, HNRNPK, PPP2R2A, NUCB1, PDXDC1, DDX39B, ERMP1, CLASRP, SPTBN1, GABRR2, S100P, H6PD, HNRNPD, SETDB2, GPRC5A, UQCRC2, OGN, VDAC3, SYNE3, CYFIP1, GRB7, MDK, PAXBP1, GSN, WASHC2C, C3, BUD13, IL36RN, RNASEH2A, UTRN, PI3, GNB2, LIMA1, C4B, DPYS, DSG4, KRT33A, DEF8, B2M, ITPRID2, ACADVL, CASP14, PRPF19, PYCARD, SRRM2, NAT10, DKC1, MYH11, SERPINB3, FYTTD1, ATP12A, LUC7L3, CIRSR, CEACAM5, KIF20B, AP3B1, NIT2, ECHS1, PPEF2, EFEMP2, EIF4G1, SCFD1, ALDH9A1, LMNA, PTGES3, EEF1D, PTGR1, AP2B1, ACTA2, CRCT1, PLEC, CUL3, PTPRR, TAP2, PAH, LOC102723407, ZG16, TUBB, RPS17, IGLL5, AGRN, ADAR, EPPK1, YTHDF2, NARS1, TAGLN2, VPS18, TALDO1, SREK1, SURF4, ARHGEF1, GNMT, NCCRP1, RNF213, NOS1AP, MAT2A, TUBB2A, KHK, RPL36, CHERP, SNRPE, PERP, RPS16, VNN2, RCL1, ACSM2B, RPL31, BAZ1B, TRPM7, FHL2, NPM1, NBPF19, NID2, CMBL, EIF3C, HERC6, ZNF207, ACO2, SRSF3, PLS3, P4HB, SUN2, AGMAT, SULT2A1, CORO1A, EPSTI1, RNASE3, LURAP1, C1orf35, S100A14, TUBA1A, CRABP2, ADNP, TOP1, CKB, SF3B2, TPP1, CD5L, FOXO4, SMTN, AKR1A1, LMNTD2, TGFB1I1, COL3A1, LY6D, TRA2B, HDAC1, NNT, ATP6V0A1, BRD4, ZNF841, KCTD12, EML4, UTP18, RCC2, RPS2, IPO7, LARP1, DDX5, PRPS2, HNRNPA0, ADD3, ANXA1, FABP5, ABCF2, WDR36, COPB2, VIL1, MYO1E, MAP4, CAPZA1, TNC, STT3A, PA2G4, TMEM201, POSTN, RALY, SNRPG, PGRMC2, SEPTIN9, CAPZA2, ARHGAP32, PRDX6, RPN1, RPL13, PALLD, DDX39A, LAMA4, RAB11A, IQGAP2, CPSF3, CALML5, PDLIM5, SREK1IP1, ARF3, RCOR3, UBE3B, ADH4, ANXA3, SLC25A11, PPP5C, SUCLG1, SRGAP3, RPL27, ZNF865, MYL6, UTP15, PNP, NUP62, RPL35, CCNL1, SDHA, RPS4X, ANGPTL6, RSRC1, SP100, HOOK2, RPLP2, MYH10, SF3B1, SHANK2, BHLHE40, CDH17, COL12A1, EIF4A3, EFCAB14, ATP6V1E1, ARPC1B, A2ML1, TMPO, PSMD2, ITPR3, AP2A2, HNRNPAB, ABCB5, MERTK, TUBA1B, BST2, GCG, POF1B, WFS1, VCL, IPO5, SERPINA1, EPHX1, OR9A4, DDX3X, NDUFAB1, PHB1, B3GLCT, GLB1, DSC2, SNRPC, RAB3A, DNAJB6, ALDH3A2, IQGAP1, TUBB6, ANK2, ATP6V0D1, BICRAL, PPIG, ZNF12, PFKP, TNPO1, PBRM1, MYH14, GRHPR, DPYSL3, ITPR2, KPNB1, HNRNPC, COPG1, KHSRP, TTC14, ARHGEF2, HNRNPL, TKFC, ANXA7, KRT9, MFAP1, TYMP, CDK5RAP2, CCT8, DOCK8, MYRIP, SLTM, ASPN, MCM3, MYCBP2, TBL3, INPP5K, MAGED1, YWHAE, RPLP0, RPS18, STAT2, OAS2, PCBP2, MAK16, ZNF460, HNRNPA3, PWP2, USP42, PSMB4, APEH, SMC3, CDK11B, CYB5R3, CKAP2, AKAP13, CNP, KNG1, CLCA4, ATP6V1G2, RPL4, MT-CO2, SLC27A5, ZFHX2, NDRG1, PLOD1, SEMG1, CKAP4, PXDN, CLINT1, BPNT2, CCT6A, CAD, SEC22B, PROS1, EIF3A, RPS26, TAF4, CAPRIN1, H1-5, PRDX3, SPRR2G, TNS2, CBX1, NQO1, ACTC1, TAF10, HSP90AB1, ARAF, ERGIC1, HNRNPH2, ATP1B1, SERPINB12, APCS, IGFALS, SNRNP200, TRAP1, PRG2, IDE, SACK1B, C4A, DDX17, MRPL22, S100A9, IL36G, ANXA4, MMP16, DPM1, PSMD12, SPTA1, XRCC5, ANXA2, PABPN1, AHNAK2, RPL26L1, OTUB1, RIDA, DHX9, HLA-B, SPTAN1, SSRP1, ATP5F1B, DDX23, CNOT12, EPB41, SORBS3, NOP2, GGCT, H1-4, PCMT1, COL4A1, PML, DNAJA3, PCSK1, FCHSD1, ST6GALNAC1, PGM5, AIFM1, DMGDH, VWA1, CPSF2, SAMHD1, STAG2, TFG, S100A8, NUP107, RBM22, GRAMD1C, RAB5A, CTSA, SFN, ADH5, ABCD4, DYNC1I2, GAN, PIP5K1B, COL18A1, C1QC, FCGBP, LTA4H, CACTIN, CSDE1, DCD, ITLN2, SRSF10, NOL10, ACIN1, EIF3M, HP, CRYBG1, CTNNA1, NUDT21, ARHGEF40, GDA, EZR, CPSF1, ESYT1, ACTN1, SACK1E, ACTL6A, CSE1L, RO60, RPL17, MOGS, ZNF224, PRKRA, TUBA4A, DEFA3, FGG, CALM3, EIF2S3, SNX18, ZNF480, ITGB6, SUN1, EIF3H, HACD3, SLC4A1, ZNF808, MITF, ADH1A, GOPC, ACO1, LAMB3, IFFO1, PHIP, H1-0, THNSL1, STAT3, FERMT1, CEP135, SRPX2, ARGLU1, LAMA3, ATP5F1A, SDCBP, ATP1A1, DHCR24, SERPIND1, ATP5F1C, CALML3, RPL7, TMED10, LAP3, BUB3, PTMA, TMC5, BMP1, F13A1, FABP1, HPD, STK31, XPNPEP1, TCIRG1, RPL19, PRG3, GSTA2, HNRNPUL2, ACADSB, ARPC2, PGLYRP1, KARS1, ABCC6, DCXR, CGN, MX1, FERMT3, FBLN2, MAP7, THBS2, CASP6, TOM1, BICRA, NPEPPS, HPX, ZNF836, MTTP, LAMA1, PXN, PARP12, YWHAQ, MGST3, ACSS2, COL6A3, CHTOP, COL15A1, HMOX1, ESD, HRG, NOP58, NUP93, BAG3, ARHGEF12, B3GNT6, SLC25A13, SERPINC1, TM9SF3, PSMB2, EIF4A1, EXOC4, MGA, RBBP6, TBC1D15, FMOD, RPL23, RUVBL2, KIF1A, SEC16A, ATP6V1A, HBB, ARPC4, IFNA16, CYP2C8, ITGA6, DCN, SVIL, APOA1, ZNF813, FAM133B, CLRN3, YWHAG, ARHGAP1, UROC1, CAPN2, EIF3I, PPP2R1A, BTRC, ERLIN2, SUB1, CDC40, NOL9, ASS1, FLNA, VCP, SERPINB1, DBNL, ACTB, SERPINB7, CDC5L, ENPP6, LGALS3BP, OGFOD2, EIF3E, TINAGL1, ADH6, PYGL, HADHA, SPRR2F, FBXO16, CMA1, FBP1, IGF2BP2, RFTN1, MAPRE1, DYNC1H1, TTF1, ABCF3, NUP210, HSPA9, FLNB, EEF1B2, C1QA, POLR2C, RNF31, STAT1, USP5, SACK1H, SEC23A, ACADS, HNRNPA2B1, B4GALT4, ZNF267, NUP205, HMGCS2, CLCA1, C8A, FNDC3B, MATN2, RPL12, RPL30, SORBS2, RBM39, ZNF189, LUC7L, PREP, SF3B4, ACSL1, FGA, RPS5, LTBP1, PRDX1, MYLK, SLC27A2, TNS3, NT5E, A2M, BUD31, SHROOM3, CPA4, RPS3, HSPB1, ALDH18A1, DDB1, RPL10A, DSC3, KLHDC7A, TGM2, SEC61A1, NOL11, GLYCTK, SET, ELANE, EXOC3L4, DDX27, HNRNPU, MVK, PNN, CFB, KPNA1, MYO7B, HDAC11, NADK2, PTCD3, H2AZ2, SYNPO, SULT1A1, OBSL1, CYP2A6, POLR2A, ADAMDEC1, TUBB4B, DCAF8, ITIH2, CAPN6, ISG15, TGFBI, DSC1, ALDH1L1, RYR2, GPATCH1, GSR, RABGAP1L, XIRP2, SF3A1, IDH2, PIK3AP1, OSBPL8, ANXA5, CALD1, SNU13, B3GNT7, DMBT1, TXNDC5, TNIP3, AGT, GALK1, DSP, RBM17, HNRNPH3, SERPINH1, PRKDC, ARVCF, MYOF, TWF1, CACUL1, HSPG2, GUSB, SP110, EIF3D, MDH2, TMCC3, RP9, GPATCH8, PRTN3, AGXT, RPL18A, RSU1, LTBP2, RIGI, XPNPEP3, DDX46, MRPL49, GMDS, PCK2, EIF4H, TRIM21, VDAC2, LAMB1, ZNF587, IDH1, BRIX1, CPA3, TOP2A, EEF2, SEC13, EVPL, RPL21, GCA, TUBB8, CKMT1A, RBMX2, RMP64, GNL3, WDR75, CROCC, CAPZB, EFTUD2, DOCK7, KLK6, MYL9, PKP2, DCT, PHGDH, USP7, ARFGAP2, LRPPRC, HSPH1, LAMA2, MMP9, TAF9, CTTN, APOB, SF3B3, AOC3, SMC1A, GLUD1, SPART, BRD3, RPS20, MYH9, PABPC1, WDR12, MNDA, GALNT3, VPS16, RPL18, CCT4, SAP30BP, CKAP5, BAIAP3, WDR33, PGAM1, HSD17B13, NHLRC3, CWF19L2, KRT19, ZNF773, MTHFD1, L1TD1, NPNT, PSMA5, ZNF729, MBOAT7, TRIM29, PGM1, ZNF512, HGD, GANAB, AHR, FES, EPRS1, ZNF709, GM2A, CYP4F3, MYO18A, GDI1, PRKAR1A, SUPT16H, ACSL5, GCN1, TBK1, CPS1, RRS1, MDH1, KIAA1217, PSMA3, MYO1D, ESYT2, TEX10, FGB, RPS8, USP9X, TAGLN, GRIPAP1, GAA, RAP1GAP, TREX2, CCNL2, ARPC3, CENPF, RPL8, MYRFL, RAB1A, PADI2, ZNF10, FMO5, GRWD1, AGPS, AP2M1, RPS27, NOL8, KLHL14, CCT3, CC2D1A, ALDH4A1, PARVA, SLC25A5, NID1, MUC5B, TAF5, FTH1, GOLGA2, SF3A3, PPIA, FERMT2, ERC1, QSOX1, SEC23B, USH1C, ACACB, MATR3, ACTR1A, NDUFA9, PLAA, PRELP, SRSF5, KIFC3, PLIN3, DDX6, COL11A1, TAF6, CTSG, CDH1, SMARCA4, ZNF845, UGGT1, TNXB, IVL, SRPRB, HASPIN, IPO9, FAM3D, FAM120A, ALDOC, AGR2, ARHGEF6, HP1BP3, PANK4, ENO1, PPL, MRPL13, RPL3, MMRN2, VPS13C, PSMA6, WDR59, H2BC21, RPL23A, TAF1, ACAT1, PARP1, IMMT, CEACAM6, FSIP2, SMARCA5, NKAP, CLDN1, RIPK1, PSMA7, GSTP1, TST, KIF13B, ACTR3, ADH1B, NFX1, USO1, LAS1L, GOT2, ABLIM1, CYP1A2, CCT2, VCAN, ALDH2, LMO7, PITPNA, RSBN1, CAND1, UGP2, IGF2BP3, OLFM4, RAB21, DAG1, ANXA11, CATSPERT, L1CAM, SRRM1, IMPDH2, BRD7, IARS1, FYCO1, RPS13, GIGYF2, MRPL43, XRCC6, VDAC1, ZNF14, SAMM50, RPS24, RPL15, UPF1, DNAJA2, THBS1, NKAPD1, ZC3H4, TFF3, SEPTIN11, VWA8, SORBS1, CAAP1, SELENBP1, ZNF445, PRDX2, MRPL20, RPL29, SFSWAP, VWF, EFEMP1, ATAD2, VPS35, DHX8, RGPD3, CPNE3, PSMC3, ABHD14B, RPL6, SERPINB6, CUL4A, SPP2, RDH16, ALDH1A1, CLU, LASP1, SYNPO2, MYO1F, TSG101, EHHADH, ITLN1, UTP6, COPA, CYP17A1, GBE1, MPO, CAT, IGF2BP1, HIGD1A, CNDP2, DMD, ARF4, BOP1, SNRPD2, GLDC, PTCD1, UACA, PLP2, SPTB, RTN4, SPRR1A, ZCCHC3, FN1, SGMS1, C7, MRPL2, FASN, SNRNP40, PLCH2, H2BC13, PCNA, MYO1A, TRIM28, HAL, TLN1, SNRPF, IL36A, FARP1, XAB2, ACOX2, ITIH1, RAN, TFDP1, COL16A1, CWC25, ZNF443, NACA, DPYSL2, SRPK2, ZNF317, ZNF564, MMP10, UGT2B15, SLC1A5, STT3B, BHMT, COPB1, DNPEP, ATL1, BANF1, PFN1, RAD23B, SLC25A6, LGALS3, WDR46, SEC31A, ARHGEF10L, MTUS1, ATP6V1B2, ARG1, SERPINB4, CBX5, GALNS, ANKS4B, ARFGAP3, DNAJB11, ZKSCAN1, SBSPON, CTSB, THRAP3, IGF2R, SGSM3, COLGALT1, CP, MYO1B, DEK, NRDE2, RSRC2, NANS, SMARCA2, CNN1, PHKA2, SRSF8, GAR1, LPA, CENPK, COQ10A, VPS26A, CHD3, CAPG, RTCB, AEBP1, RAB2A, RIOX1, MUC2, ACTBL2, SND1, GFUS, S100A11, BPI, ALDH1A3, STRAP, CPT1A, CTBP1, DSG2, PPA1, DTX3L, PLEKHA7, LUC7L2, WDR3, SERBP1, ATAD2B, NUP155, TGM1, TECR, LPP, RPS6, PHF5A, ZFP62, CST3, SLC2A2, CWC22, SFPQ, C4BPA, UBA1, RAD21, ZBED6, MVP, ARF5, STOM, RPL13A, A1CF, SMPD4, SKP1, GPI, TUBA1C, MAP3K9, SLF1, WARS1, CDC42BPB, ZC3H14, RNPEP, HNRNPH1, PARP10, TLN2, PLA2G4D, ARCN1, RSF1, PYCR3, RPL35A, NOP53, SERPINA3, HSPD1, HNRNPM, CTSD, U2SURP, GNAI2, CDH11, UGT1A6, C1S, ABCE1, TRIM27, MPRIP, PAIP1, FCN1, KPLCE, DES, RAD50, MLF2, PDCD6, HSPA6, MEP1A, EPB41L2, HECTD1, SQOR, RRP1, FAM78B, CANX, POR, WIZ, ABCB9, EBNA1BP2, ANXA6, CCT5, CAVIN1, CAMK2G, TCP1, HSPA2, PDIA4, RBBP4, CYP27A1, ECM2, AP3S1, PFKM, NIFK, PKP4, PRPF38A, U2AF2, ERLIN1, FLNC, RBM25, FBLN1, VARS1, VIM, ABLIM3, ZNF331, RBM8A, UBTF, OPA1, SON, LSR, AQR, FTL, COL6A2, RPL24, CTPS1, LRRC15, RHOT2, SPTBN4, TRPM6, PDIA6, EIF6, SNX9, SEC24D, DDOST, POLR2B, CDON, MYADM, LBR, NME1, IFT80, SPRR1B, DNAJC10, KRT76, KRT18, DDX18, CFI, PPP1CB, KRT6B, ZNF316, NUCLEOLIN, ASPH, NEB, RPL27A, NUP133, HSPA8, BRD9, ZNF420, C5, SYNE1, CDC42, GALNT8, SERPINF2, SMARCD1, CCAR2, FLII, EEF1G, ZNF7, LCK, LTF, CPSF6, PRDX4, CSTB, GSDMA, ZCCHC17, ITGB4, SRSF1, DAP3, NSFL1C, LDHA, HSP90B1, EPHX2, WDR82, KPRP, HSP90AA1, FARSA, SORD, DNTTIP2, TTN, PRP4K, DYNLL1, MACROH2A1, TAF8, MYO5C, OPLAH, NOP56, LDHB, PABPC4, FARP2, ACAA1, ZNF791, PARP4, BCLAF1, HARS1, GFPT1, PCNT, COL1A1, HADHB, PIGR, SNRPD3, MKRN2, PAPSS2, TGM3, USP44, ESRP1, ACLY, PEX5, OLFML1, AKAP17A, ALDH7A1, PKM, LOC102724594, NEFM, MYO7A, PNISR, RPS15A, CFL1, UQCRC1, AP2A1, TOMM40, PPAN, MCM5, SEC23IP, ZNF574, CLK2, AGR3, NEFL, C8B, CLDN4, TJP1, MRPL4, BRD2, ACACA, CELSR3, RRBP1, LRBA, FBN1, TAP1, DDX41, RPL5, H4C1, ADH1C, COASY, ARL6IP4, CIZ1, CCT6B, RPL37A, HOOK1, CALR, PPP6R2, GLUL, COL5A2, S100A16, CNNM4, SFRP1, AKR1C2, CES1, BAAT, HLA-A, ETHE1, PSMB5, ERO1A, CLTC, RPSA, FXR1, TAF2, IFT57, RPL22, ITPKC, SRSF2, FAM217B, TIMM50, PRPF6, AKR7A3, SPTBN2, CAP1, CNN2, SLC25A3, CDK17, ACTR2, GPHN, CYP8B1, ERH, RSL1D1, MTREX, PALM3, CSNK1A1, TUBGCP3, COL4A2, F2, SRSF9, SYNE2, HSD17B4, MAT1A, LMNB1, FLOT1, NES, NDUFS1, TRA2A, TARS1, LEMD2, SHMT1, PABPC1L, ODF2, DYNLL2, P4HA1, PPP2CA, DIS3L2, COL14A1, FGL2, ZNF672, MAPK3, CAPN1, FSCN1, HSPA4, SMU1, PPP1R9B, SLC25A20, RPL14, RPL36AL, UTP14A, MOV10, CPT2, RARS1, PRMT1, SYNM, RPS6KA3, SNTB1, GET1, MYH3, PGM2, MAP3K19, TOR1AIP1, REPIN1, PRKAA1, RPS11, FBL, EML2, HLA-DRB1, TCFL5, GIGYF1, RPN2, SEC16B, KIF12, HNRNPA1, TJP2, IQSEC1, KIF5C, PDLIM7, NUP160, GTPBP4, CCDC158, SNW1, LIMD1, PYGB, ERAP1, ILK, ZNF816, ZNF627, MRPS27, CEACAM7, ZRANB2, ATP13A1, SF3B6, S100A7, SRCIN1, FCN3, LEFTY1, PROCA1, ARPC1A, PAICS, F9, TUFM, YBX1, TPI1, LARP7, UTP4, PRPF8, PIGG, SMARCAL1, CBR1, GAPDH, DDX28, RANBP2, OAS3, SLC25A1, HABP2, PLOD3, RBM34, PCM1, PRMT5, GYS2, PGD, RNH1, GYS1, KLC4, PES1, HSPA1A, DNM2, LCN2, PLG, PDE4DIP, RBM14, VSX2, LCP1, MAOA, TRIM25, HUWE1, CS, RPS23, CRNKL1, ASL, KRT1, ATAD3A, COG3, CLIP1, ALDH16A1, CFAP20, TMEM43, SNRPA, CEP250, DNMT1, DHX35, HLA-DRA, MYO5B, RAB7A, MIF4GD, COL5A3, PAWR, RAB1B, NUP85, STOML2, FIP1L1, MSH6, ZNF91, PARP14, PLEKHA6, TMT1A, GDI2, RELA, LTBP4, EIF3F, FRMD4B, PDCD6IP, RPL11, PUF60, SBSN, NGDN, ZNF219, ACTL7B, ADD1, IK, ALDH8A1, SPRR2A, HDAC2, PSMC5, ZNF775, ACSL3, BHMT2, ATP5F1D, ZNF468, ERC2, CTNND1, TBC1D17, BGN, SERPINB5, C1QBP, ME1, SPRR2D, GALNT4, TPR, MXRA5, ARHGDIA, TMOD3, ITIH4, ENDOU, OSTC, MATK, MEI1, PDS5A, YWHAZ, EIF3B, BRAT1, RAB5C, RBM46, MGST1, RPS9, SHMT2, SUCLG2, CHCHD3, DSG1, CAPNS1, ZNF185, SARDH, EHD2, CIC, HEATR1, ACTN4, IGFBP2, CBX3, RAF1, POTEE, LLGL2, SERPINB2, MAOB, PKLR, LAMC2, CLMN, NUP88, CRYAB, EMD, PRPH, PDLIM1, PCBP1, RPL28, YWHAB, SSBP1, PSMC2, MKRN1, PGK1, HNRNPF, COL5A1, LYZ, TCOF1, JCHAIN, SNRPA1, ZKSCAN7, AHNAK, RBMX, MAP7D1, FTCD, PPIB, ABI3BP, DSTN, GLOD4, DDX56, NUGGC, SPRR2E, SPRR5, RARRES1, SAFB2, DNAJA1, RPL32, GATM, ILF3, CTNNB1, SEC24C, ALYREF, BDH1, SEC24A, PSMD3, ACAA2, IGFBP7, AKAP8L, NEU1, MRPS22, ZNF761

Column: 13100_2019_191_MOESM6_ESM.xlsx-Pizarro_Cristofari_2016-GeneName
Genes (10): HNRNPA2B1, HNRNPC, FAM120A, MATR3, LARP1, IGF2BP2, SRSF6, HNRNPU, DHX9, SRSF1
